Source: Rummagene, which extracts columns of genes from supplementary tables. Genes are given as human symbols even where the study used another organism, and not in the table's order.

Genes (10): C12orf57, C2, C3, C4A, C5, C6, C7, C9, PLAC8, SUPT20H
Column: 41598_2023_Article_31995.nxml--Atom
Caption: B3LYP/6-31G(d,p) basis set in DMSO solvent and then compared with the experimental chemical shift values53,5**4**  Theoretical and experimental 1H and13C isotropic chemical shifts (with respect to TMS, all values in ppm) for compound 12C1C15C11C13C6C12C4C7C3C5C14C9C2C8C16C10

Paper: PMC10042854
